Paper: PMC7269850
Source: Rummagene, which extracts columns of genes from supplementary tables. Genes are given as human symbols even where the study used another organism, and not in the table's order.

Column: v1.xml-Table_1-Gene
Genes (6): SEC23A, CYP24A1, AMDHD1, DHCR7, GC, CYP2R1
